Gene lists read by software from the paper's tables and supplementary files (Rummagene). Names were converted to human gene symbols, whatever the organism studied; row order is not kept.

Genes (48): NEURL1, KCNH1, SPECC1, CCT2, DCLK2, DCUN1D4, RBM25, IFITM2, TDRD3, IGF1R, RERE, DHTKD1, SETX, PDE8A, ZBTB20, KPNA5, EXOC4, TMEM181, ME3, AXIN1, FHIP1A, ERBIN, ORC4, CCDC91, CDK19, ZNF236, PTPN12, EIF4G3, TBCEL, ASH1L, MID2, AURKB, RICTOR, DENND1B, PCNX2, EXOC6, SNX6, EEA1, ICE2, ARHGAP5, KNTC1, PCID2, ABCA5, FANCL, ALPK2, DIPK2A, TRABD2A, UBE3A
Column: aging-12-103826-s005..xlsx-Sheet1-Unnamed_29
Caption: downregulation miRNAs (Supplementary Table 3), as well as 31 up- and 26 downregulation circRNAs (**Supplementary Table 4**)

Genes (99): HES2, DNAJC14, DPH2, RUNX1, FHL2, TAF5L, RALGPS2, NSFL1C, ROR1, BMPER, PCNX4, SOCS4, TMEM39A, RSAD2, EPB41L4A, ULBP1, ARMC8, CEBPG, ORC4, GPNMB, CEMIP2, PSMC1, TP53RK, CSRP1, BMPR2, TFPI, GUCD1, GPRASP3, PXYLP1, HNRNPU, FLRT2, STARD4, LMBRD1, ARHGEF9, ADAMTS16, YTHDF2, AGK, FAM131A, NFAT5, CSRNP2, CCPG1, CHD1L, GLUL, DHCR24, PLXDC2, MAP3K2, NEDD9, CDK2, MANBA, NCAPG2, ZNF426, OASL, SLC26A2, ERP29, TOGARAM2, ZNF322, STON1, MICU1, RBMS2, CSNK2B, SURF4, FBXW2, SCNN1A, DCBLD1, MAP2K6, BLOC1S6, CSNK2A1, CYREN, F11R, SLC7A11, ESR1, SCN1A, PDE8A, NUP98, BCL2L11, SH3GLB1, MRM2, PPP4C, SLC35E2B, S1PR1, GLA, CACNB2, PRKAG1, DNMT1, EXD2, SUCLA2, GULP1, KRT80, THAP2, SIRT5, KANSL1, NUDT16, PIWIL2, JMJD6, YIPF5, CYLD, POLDIP3, NTMT1, CD59
Column: aging-12-103826-s011..xlsx-ceRNA_cirRNA-Unnamed_2
Caption: The second network contained hsa_circ_0006123, 1 downregulated miRNA and 108 upregulated mRNAs (Figure 7D; **Supplementary Table 10**)

Genes (247): SERPINE1, CBR1, RER1, TM4SF1, GRK6, TICAM2, NRL, EXTL3, CLDN12, SDR16C5, TOGARAM2, OGG1, F11R, JTB, ESR1, ERRFI1, NUP98, BMAL2, DDAH1, RABL2B, CLDND1, DUSP4, RSAD2, ENSA, PPP6C, IL6ST, WARS1, UBE2V1, SHOC2, TSEN15, GPI, TPM1, HKDC1, RCAN3, PHKA1, TGIF2, VMP1, PLAGL1, AZIN2, KRT80, NCOA1, TMEM245, COPZ1, ADGRG1, MANBA, DCBLD1, ZFP36L1, CHD1L, PIWIL2, JMJD6, FSD1L, ITGA11, RASSF8, FAM161B, DAG1, SPCS3, NUDT9, AJUBA, ATP8A1, NUDT13, MFAP3L, S1PR1, ARHGEF9, TXNRD1, EIF2B2, DUSP16, CCPG1, PLEKHB2, PPCS, PLEKHA2, ERLIN2, STK3, C4BPA, DENND10, TBC1D2, ENKD1, SLC2A5, CEP85, AMFR, ADCY7, GTPBP2, SLC25A27, RAD23A, MAP3K2, SLC35E1, AMIGO2, BBS1, MDH2, TFPI, LMBR1, NEIL1, PLSCR4, ARMCX6, RMND5B, SCN1A, CYLD, SLC35E2B, TMEM222, SH3GLB1, CDK2, RND3, PSMD12, LGALS8, LUZP1, PRELID3A, CYREN, SOCS6, HDAC7, SEC24A, SLC18B1, TSPAN8, ROR1, MAP2K6, GULP1, CSTPP1, PTPRK, LARP6, TMTC2, FHL2, NFAT5, RHOC, HNRNPU, DHCR24, MED6, NIBAN1, EPB41, SLC52A3, PDE8A, ACTC1, RPL35A, ARPIN, TNS3, ACSL4, KCND1, IGF1R, WDR7, SCNN1A, EEF1A1, ATP2C1, BLOC1S6, DIPK1A, PCMT1, GRB7, GPRASP3, PICALM, HTR1D, CSNK2A1, AGK, ZNF333, PLOD2, TMEM53, CFL1, BCL2L11, THAP2, NCF2, SCYL3, NSMCE1, FAM107B, GPT2, RTN4R, XBP1, NUMA1, AKR1B1, POLG, PGRMC2, TSN, CSNK1G1, GPATCH8, RTN2, ATP5F1A, CTC1, CNOT6L, KANSL3, TBC1D24, TTPAL, SLC30A6, VPS50, TOX4, PRPSAP2, PRKAR1A, RGS5, CIT, STC2, SURF4, ADAR, CFAP44, LRRC49, BIRC2, BMPR2, HIPK3, OSBPL9, SEC13, APPL2, RUNX1, ANKFY1, PRDM1, CAST, RALGPS2, GNPDA1, WDR35, GSTM4, GJC1, CCNA2, TXNRD2, CCL5, METTL1, MRM2, G3BP2, NHP2, TAPBPL, PIN4, SLC12A9, POLDIP3, CLDN1, TVP23C, GPNMB, MMP2, CTNNA1, BDNF, HLTF, TPP1, SLC38A7, CALU, MIER3, FIBIN, DARS2, RBMS2, CCN2, PHGDH, FIRRM, FLRT2, GABBR1, NDUFB5, MICU1, PTTG1IP, RNF4, CALM1, CPLANE1, APOL1, DDX47, ALDH3A2, TSFM, SLC7A11, POU2F1, OGFRL1, CREBZF, NEDD9
Column: aging-12-103826-s010..xlsx-Sheet1-Unnamed_2
Caption: first network contained lncRNA SLC7A11-AS1, 4 downregulated miRNAs and 338 upregulated mRNAs (Figure 7C; **Supplementary Table 9**)

Genes (22): NEURL1, ASH1L, UBE3A, PDE8A, FHIP1A, DIPK2A, CDK19, ERBIN, IFITM2, KNTC1, EIF4G3, FANCL, TDRD3, DCUN1D4, ALPK2, PCID2, ORC4, EXOC4, PTPN12, RBM25, ARHGAP5, AURKB
Column: aging-12-103826-s007..xlsx-Sheet1-Unnamed_29
Caption: downregulated lncRNAs (Supplementary Table 1), 2037 up- and 1749 downregulated mRNAs (Supplementary Table 2), **6**

Genes (2473): ALDH3A2, RPA3, WDR18, TUG1, PLEKHH1, PPM1A, MCCC1, PIP5K1A, IFT81, DCBLD1, KDM5B, KHDRBS1, AKAP5, DIS3L, PLCL2, FASN, FHL1, CDK5RAP3, ASPM, OBSCN, PARP10, SEZ6L2, EXD2, VCF1, MTR, TOP3B, TRMT6, TMED2, ALOX12B, HS6ST3, NOC2L, CDK4, CD2BP2, DDX60, LMF2, FRY, DTNBP1, TBC1D24, ZMAT2, UBAP2L, CDC42SE1, CLN3, VIPR2, CREG2, ZNF195, COL4A1, MAP3K2, MANBA, PXDC1, SKIL, PIGQ, PTTG1IP, APOL2, SENP3, GSS, RNPEPL1, CD59, DGCR8, MPZL2, MRM2, ANXA3, NSA2, SATB1, KYNU, PLCD4, MOB2, STOML2, MECOM, CFAP44, SUN1, SLC9A7, GTF2H2, SLC25A4, OLFM1, ANKLE2, AOPEP, SLC30A3, LEMD1, MIOS, PISD, DBI, SLC7A11, GART, LAMA3, ZBTB7B, DUSP10, TFPI, PDE1A, IGFN1, ABCC5, PHGDH, OFD1, MITF, ADARB2, ANXA8L1, HKDC1, ESD, GPATCH8, C1orf35, PHKB, TMEM165, PTGR1, SLC22A5, SEC13, SPOCK1, FSTL4, HDLBP, FRAS1, IFIT3, VGLL4, QPCTL, LRRC2, ESRRA, CARD6, ARHGEF10, LLGL1, CAPNS1, FAM186B, NDUFV1, VRK2, AKR1A1, GSTM4, ABHD5, MARCHF2, ZMIZ1, PCCB, USP32, MYH10, PLXDC2, RASSF8, CLSPN, HIVEP2, TPM1, TRIO, KIF21B, MYB, LMF1, ECT2, POLI, CASP2, ZHX3, BRCA1, CERT1, CCL2, CDKAL1, LSM4, ZNF331, PLEKHA1, ZSCAN25, BICC1, VMA12, LRG1, NEK3, NSDHL, BEST1, DGKZ, SMARCA4, TSPAN12, CLDN1, TMCO4, PPFIBP2, EIF2AK4, H6PD, ATG7, VMA22, SEPTIN3, CTPS2, HARS2, CSRP1, CCT3, ADAMTS4, ZMYM4, FBXL12, DNAJC7, SNX5, NMD3, ARID4B, KIF13A, TBL2, APBB1IP, TENT2, ZNF500, IST1, GPI, SELENOO, TUFT1, MED21, HNRNPH1, SYTL5, SLC3A2, COG2, GALNTL6, SLC38A7, NFATC2, NEMF, CLK3, CCDC137, MTUS2, BRD4, FGD4, LIG4, TASP1, PAM, ERCC8, HAUS4, DDX56, ZNF607, KIAA0319L, PRPF40A, NGEF, PARN, SRSF11, PSMB5, IMPDH1, RIGI, ANAPC16, NOMO3, ESCO2, KATNAL2, MLX, JPT1, SLC30A6, SLC1A4, ADAM33, CYTH1, TICAM2, FKBP2, PTK7, SMARCB1, CHD8, SLC44A2, SLC25A6, NAA25, LITAF, MARCHF3, TATDN1, IRF1, SURF4, RELL2, TK2, S1PR1, TBL1XR1, BMERB1, BABAM2, NSL1, PHF12, STIM1, STAU2, YARS1, UQCC4, ZNF26, MRPL49, BMPER, POLR3A, TRIM25, TMEM63B, ULK3, SBF1, RTN2, MEPCE, CCDC88C, INF2, IFI6, LRP5, AZIN2, NRL, FBXO28, SMAD7, SORBS2, SLC2A11, SPAG1, SNX14, CCDC125, COG8, DAPK3, LUC7L2, JMJD6, JAK1, SPDL1, RAD23A, CCT7, CHD1L, SHROOM1, USP5, PPP1R13L, TTC39C, CCNL2, SPNS1, RUNX1, USP20, GPNMB, MPDU1, ZDHHC7, EPAS1, FBXL3, RANBP10, SLC8B1, SAR1A, EDNRB, SENP6, NHS, AGAP5, ACY1, GPRC5C, TIMM9, VPS36, CWC15, MTG2, NBEAL2, TRAK1, OASL, MIB2, TP53BP1, PSMG2, NBPF1, ALG11, CLNS1A, CASP10, PPP1R8, RIMKLA, PMPCB, ERLEC1, FOXK1, ASTE1, NOP9, RCCD1, KLHL5, AIFM2, APBB3, PTRH1, SLC66A2, ANKRD54, CUTA, PTHLH, YEATS4, ADGRG6, GPHRB, PIWIL2, GPX1, NT5C3A, NUDT4B, VPS37A, ZNF343, NDUFS8, DNAJC4, MFN2, DHRSX, FBLIM1, PPAN, DDX10, UNC5D, PITPNM3, NUDT9, IFITM2, H3-3A, ZNRF1, NEK6, GATB, YAF2, BCL7B, XPA, PIP4K2C, TULP3, ARHGDIA, HLTF, LYPD1, CTSB, HSD17B11, ACBD3, MAP1B, ZNF428, ATP8A1, SGMS1, YTHDF2, SORD, GSN, METTL8, RER1, PARPBP, HNRNPU, STRA6, C19orf47, CPSF6, CTDSP2, TROAP, NXPH4, TRIM32, SUPT5H, SLC6A9, LY6E, GPR158, CACNB2, CEMIP, ETV4, WASHC4, ZDHHC17, UBA52, CAMK2G, NDUFAF7, MRPL13, STRN3, GPR137, MEAF6, HSPBP1, IFIT1, TAF5L, MAP4, HDAC11, MRE11, ZDBF2, SLC39A14, LSAMP, KLHL24, CDHR5, RPS27L, DNAJC21, ADPGK, STMN1, THBS1, KTN1, BLACAT1, R3HCC1L, CEP20, TOP3A, IWS1, C3, UPK3B, CHID1, TXNRD2, CPS1, MYL12A, DRC8, SPTB, SPSB3, NUDT13, MTCH2, ANKRD28, RPUSD1, RPS5, IGFL4, FH, CDCA2, PFN1, PPM1F, ORC4, TNS2, PCK2, IPO4, TBPL1, RTN4R, PDE8B, KRT16, AHNAK, ST14, DAXX, SERINC2, SUN2, NOL10, AGPAT3, DNAJB2, ARPC1B, ATRAID, TATDN2, CCT2, DDIT4, ASB9, ECH1, NUMA1, EPS8, NUDT16, RNF19B, KCTD1, CCPG1, THRB, KRT7, ABCA7, RING1, RSAD2, AGO3, CEP57, UCHL5, ZBTB46, TRANK1, SLITRK6, GTF3C1, ATP13A2, CSNK2A1, EFTUD2, DMAC2, RHOBTB1, PRPSAP2, CLIP2, SLC22A3, RNF111, STEAP4, SLC45A4, COL4A3, CHAMP1, GTF2IRD1, RBM26, SHMT1, SYNE1, CDIN1, BMP6, SMN1, LMNA, CAMK2D, C18orf54, KDELR2, SGCE, PID1, CARM1, FHL2, ARHGAP11A, FBXW2, F11R, ECE1, ICMT, OPA1, RASSF2, SMARCA2, ZFYVE27, TMED5, WSB1, AURKA, TRMT1, SETX, TSC22D3, CARNMT1, THOC6, BBS1, STAT2, ANLN, TP53RK, HYPK, NUPR1, PHLDB2, MMP13, GAK, AFF1, TMEM53, STOX1, PLEKHG4B, RABL2B, FBN2, CLDN7, ILF3, TMC5, OSBP2, VCF2, PCGF2, PCED1B, TAPBPL, ATP5MC2, IFITM1, HAUS7, PRUNE2, VAMP8, PPP2R2C, CC2D2A, FAM219A, BBC3, TTPAL, RAP1A, ESYT2, DBNL, AMOTL2, SNAPC3, DYNLT1, NCOA3, PCOLCE, CDC42, PPM1M, SEMA4F, ULK1, EIF3K, KAT6A, MFF, SEMA6D, TRPV1, UBR4, SEC14L1, METTL16, ZFX, ANKZF1, ZNF664, ARHGEF9, TAGLN, AGO1, TIA1, PRELID3A, ZNF30, PHF21A, MYO18A, INPP4B, RND3, TMPRSS9, SPIRE1, DIABLO, ZNF121, CCDC163, C6orf136, SCN8A, APH1A, NRG4, ARMC8, LSM10, SECTM1, CNOT6, CCDC106, RPS7, MTMR10, ZFP36L1, RPL19, AIDA, UNC45A, AKAP9, BTF3, PABPC1, CREBRF, ZNFX1, TMEM219, PRR5L, SMG7, ANGEL1, MCTP1, GADD45A, SCYL3, ZNG1A, C4orf51, AKR1C3, SIN3A, FBXL5, PCNX4, EIF3CL, SLC4A2, ALAS1, GREB1L, GBP4, LUC7L3, LUZP1, HELLS, EEF1A1, RNF34, NVL, DHCR24, SERPINE2, MTHFD1L, CDKN2A, PRPSAP1, PRDX4, PECAM1, CYP27C1, MANBAL, SGSH, COL4A4, FANK1, PYCR2, ZNF142, STX4, EIF4A2, AGL, ENO1, DOCK10, CYB561D2, BMAL2, NFATC1, MOGS, ATP2C1, LMNB1, POP4, PXYLP1, RPL18, ATF3, HIKESHI, PIN4, TMEM222, WARS1, GAB2, MSH6, LRRC61, STC2, AMZ2, TARDBP, OGFR, MAGEA6, TESC, SQSTM1, ABCA2, CEMIP2, DARS2, RPS10-NUDT3, RNF41, WDR7, GJC1, RAD17, WNK1, LMO4, MAPKAPK3, OSGEPL1, PRKCH, VPS25, ZFAND2A, FAM32A, USP36, TTLL5, DERA, HTR1D, TPRA1, MIMS1, ITGB8, SHFL, CNOT9, ZFP90, SERPINB6, DVL3, HID1, KCND1, DNAJC14, EEF2K, IL17REL, CA11, FAM161A, ANP32E, DHX58, SULT1E1, NBPF3, CACNA2D3, CIC, GRIP2, NFS1, PPP6C, FUT1, DOCK2, ZSWIM8, WDR6, ELOC, OGDH, PCDH9, GNL3L, PTPRJ, PSG4, CD109, ARMCX6, STON1, AMIGO2, ZNF232, NOS1AP, MRPL39, CD81, HIPK3, AP1B1, CCNA2, ASXL2, SH3D19, NMT1, NIT1, DHX30, HES2, UBE2D3, NPY4R, GRIP1, LGALS8, CYREN, CELF1, ANKRD11, TFRC, SPSB1, PGS1, CASP8AP2, PTMS, L3HYPDH, TMEM268, PLEKHB2, HMOX2, STAT5A, PCLO, AJUBA, NRDC, CHD4, NADK2, NPIPB3, RAB5B, TCF7, DNM3, PC, MYL5, CEP290, FAM161B, PTPRB, AKR1C1, BCLAF1, CPSF4, IL6ST, PICALM, SPAST, NASP, PUM2, PPA2, CTU2, EPN2, RBM15, STEEP1, USP28, ZNF875, MEN1, BMPR2, CCDC92, CCL5, THAP2, PHF20, ZC3H18, SAAL1, LSM12, PTMA, HDDC3, C5orf22, ERBB2, SLC52A3, EDIL3, FAM131A, KRT80, ARHGAP17, SAPCD2, NAV1, SIX4, INHBE, MYO10, PTGS2, PPP2R1A, C5orf46, SLC2A6, STK3, KCTD20, DUSP16, TTC38, NAXE, TMUB1, FAM149B1, CCDC107, UBXN11, CYB561D1, BORA, DIAPH1, PI3, SIRT6, ATG13, MCRS1, GBP3, MEAK7, KLHL28, HECTD3, CARHSP1, UBE2V2, NPHP3, CAD, GLA, RAD51, TMEM175, ADM2, PRR16, SLC16A6, GRSF1, UTS2B, ANKRD1, SPG7, HPS1, GLUL, LRRC75B, RERE, RNF10, DGKD, ZNF594, ENAH, FAHD2A, ABLIM3, FAM120AOS, HPS3, FOXF2, EFNA4, PLEKHM1, HSD17B7, TSPO, RARRES2, PRDM1, GLB1, SLC37A4, HECW1, WDR33, RBMS2, BCKDHB, MGST1, DTL, PEG10, MORF4L2, NUP214, PITPNM2, PRICKLE1, SLC38A5, RPL5, USP39, ANOS1, NHERF1, NBPF15, CSPG4, VMP1, AGPAT1, EIF3E, PPP1R3E, EPHB4, NDUFC1, EPB41L4A, JADE1, NAA60, ZNF619, ESS2, CFL1, CCDC30, PABPC4, RUFY1, FCHO1, ALG13, SGK1, FBXO32, CLDND1, SH3KBP1, IL1RAP, HRK, KANSL3, PLA2G6, PLEKHA2, HADHA, IGFBP3, RDX, ANK2, PRCC, BMS1, PTPRK, FNBP4, MAGED2, POLR2B, ZNF257, IFT140, CHD9, SPATS2L, TRIM51G, CFH, ATXN10, PADI1, FARS2, ATP6V0D1, CTTNBP2NL, STAMBPL1, INTS11, TSC22D4, FAM168A, STARD4, PSMC1, PNPO, EIF2B2, CSRNP2, CITED2, ICA1, ZNF254, SDC3, TMEM129, AMFR, SPIDR, FURIN, ASS1, CORO6, ACSL4, PRKD2, RSF1, KANK2, ASPSCR1, PMF1-BGLAP, TP53, GABBR1, ARFGEF2, PPEF1, PPFIA1, TBC1D31, ARF4, MSTO1, KIAA1549, CTNND1, PTK6, DMD, MATN3, FAM193B, PHF1, RPL13A, HEXB, PITPNB, RHPN2, TCF4, DDX17, SPG21, TXNL4A, PDPR, ANAPC5, SFR1, AKNA, IGF1R, NEK10, ARL16, GPRASP3, TANC2, TAF1C, PXN, KATNAL1, CAPZA2, SYNPO, DOCK5, SERTAD4, KIF24, SLC4A11, FANCB, CAPN2, MBD3, AP1AR, KIAA0753, RBBP8, P2RY6, PLAAT4, HOMER3, ENO2, FSCN2, CAST, PAK6, DDAH1, KCNN4, OSBPL2, GK, SLC12A8, SANBR, SEC61B, PIGA, C4B, SUPT7L, PYCR3, AQP3, ZNF219, PSMD13, PRKAG1, KRT17, PBX3, PRR11, DDX31, NAA10, RPL29, ELOF1, LZTS2, DYRK1B, OCIAD1, LRRFIP1, SLC35D2, SPOCD1, MAPK3, MRPL10, DDB1, TGIF2, MAPT, CTC1, UNG, SAMD11, OXA1L, NLN, NOP16, MED6, PRRC2C, ARFGEF1, APPL2, CDC23, NEDD9, LDLRAD4, MED25, CCDC186, PLCD3, TNFAIP8, IGHMBP2, NADSYN1, MBD4, PDGFB, PSPH, PRPF19, PUM1, STS, SEMA5A, YBX1, PHACTR4, KIF3C, DEDD, STX10, ZSCAN9, POR, BZW2, BCS1L, AXL, KRT10, HARS1, L3MBTL2, JMJD1C, NAA15, RAPH1, EIF3J, CCNC, PNISR, USP14, RNPS1, B9D1, SELENOP, MKNK2, INHBC, BLTP2, REXO2, INO80B, SEC24B, ASH1L, GRK2, JDP2, PUS1, SEC31A, EXO1, HLA-A, RIOX2, JTB, COL9A3, RILPL1, GIPC1, TAMM41, KMT2C, GCNA, TBC1D2, VPS33A, ERG, MTRF1L, TSPOAP1, MICA, MINAR1, ARPIN, OBSL1, DNTTIP2, CERS5, HLA-B, CYLD, GPR161, SLC35A5, SNRPB, PLAGL1, UBE4A, SAP18, ACSL5, RAB40C, ARHGAP5, COBLL1, PGAP2, OAS2, GRID1, HUWE1, DNAJC5, AHNAK2, HOXB3, DCAF1, DNAJA2, CCDC66, PHF14, FANCC, SKIC3, MARK3, RSRC1, WAC, HTRA2, NHP2, SLC26A2, ATP6V1H, AAMP, RPL36A, TBCK, PTPRF, HOXD10, CDC14A, BBX, MC1R, GOSR2, GOLGA8B, GCLC, TRIM2, DAG1, TERF1, ETNPPL, TRIM8, ARHGAP6, IER2, TIMM17B, MRPL42, NDUFB5, DENND2B, TM4SF1, VKORC1L1, EHMT2, ZNF738, PROC, LTBR, GPC5, IFRD2, SRP54, HDAC7, FAF1, PARP9, LOX, FDX2, CREBZF, NAV3, ACTB, PSD4, GNL1, SCARB2, DDX39B, UBE2V1, P2RY11, KRT14, EVC, PROSER1, MARK2, PLEKHG5, GDF15, COL9A2, MYH9, CBS, SHISA5, FYCO1, ACTG1, TOGARAM2, IMMP2L, TBC1D20, DTNB, NDUFS2, TLN1, GGCT, AKT1, NAGPA, SCRN2, GRAMD1A, ABCG1, CEP44, EIF2S3, ELP5, OAS1, SESN2, ERP29, NPC2, SLC25A27, BLCAP, PDE9A, TOR1AIP2, PPIP5K1, VPS35L, ATP6AP2, NUDCD3, SEH1L, PCNX3, CAV1, PPP1R9A, DCTN1, SLC20A1, RPL26, PARK7, TRIML2, DNPEP, HSD17B10, WASHC3, SIPA1, TLL1, ERO1A, CCDC77, FADS1, ZFAND3, GIT2, SYT12, CNOT6L, KCNIP3, SHOC2, DDX50, JADE2, ALG1, TSEN2, NLRC5, CAPN10, MAPK8, NQO2, RADX, KPNA6, NACA, TENT4A, PODXL, UHRF1, LCOR, YY1AP1, USP24, ATP2B1, CA5B, MMP17, PFDN5, ZFP64, EFL1, MAP3K14, CERS2, C11orf86, MLKL, APOL1, ACTN1, RHOBTB2, RHOC, SAMD4A, RPS3, DNMBP, SGCB, RAD52, MICU1, CLSTN3, TBC1D13, LRBA, MAPKAP1, SDR16C5, UNC50, LRP2, ENSA, MYO5B, CHRND, SVEP1, ZDHHC5, ZNF362, KCNH1, AP2B1, EPPK1, PITX2, TVP23C, TSPAN10, SSTR1, PPP1CC, GABARAP, TMEM245, BCAR3, WEE1, PRKAR1A, MAGI1, SOCS6, DYNC1I2, SLC7A5, DHX40, NDRG1, MFAP3L, LRIG1, SLC25A25, GTPBP2, RGS5, WBP2, C6orf132, SLC35B4, EVPLL, FBH1, ZNF197, SLC12A9, TMPO, RNF187, GRK6, HCFC2, WDR46, IKZF4, KIAA1217, KDM6B, GJC2, ZSCAN5A, NMRAL1, PMEPA1, SMN2, CCN2, CPLANE1, SCFD1, DACT1, PAICS, ELAPOR2, CD63, CNKSR1, AZI2, MCF2L, GNB1L, DENND10, RPLP0, DCAF7, HNRNPA3, GLI2, MRPL48, CDH13, STK40, SLC39A10, RBCK1, RAB5A, CLU, SDHAF2, KANSL1, SEC24D, ST6GAL1, SYNGR1, CWC25, HOXB6, TANGO2, XYLT1, ICE1, TYSND1, CCN5, BAZ1B, RTRAF, SLC12A6, CCDC82, GCHFR, PRKAA1, SLC35E1, MCM9, SCNN1A, LY6K, COL4A2, GIT1, ATP6V1B2, CDYL, PTGER4, URB2, CLDN12, TPP1, CNTN1, NMT2, TRAPPC2, EPB41, PELP1, OSBPL5, SVIL, KIFC2, FEZ2, TCF3, ZFAT, APP, ELF2, UGDH, PPA1, ERCC3, FDXR, ZYX, KIF23, SUPT6H, PAPSS1, ERRFI1, ZCRB1, HPCAL1, ATAD3C, HADHB, CELSR1, ANKRD2, LIMK2, CAMTA2, PITRM1, DDX23, SYBU, TINAGL1, FAP, IFRD1, TTF1, NEIL1, RCAN3, ORMDL3, ACAP3, ALDH3B1, GRB10, MTO1, PDZD2, ADRA1B, CCDC88A, KEAP1, ZNF189, SMARCA1, NCOA4, ADCY7, TSC1, PDLIM5, H2BC18, HELZ2, SSX2IP, PSMG4, COL16A1, SMYD5, PGRMC2, CDK11B, POLDIP3, SARAF, NEK1, RALGPS2, DMRTA1, CCND1, TMBIM6, L1CAM, SLX4, SIRT5, SIRT2, PLCH1, CPT1A, PPAN-P2RY11, BCAT2, TTLL3, TRIB3, ATP5PF, PSTK, UACA, BUB1B, GTSE1, FCGBP, ZNF146, TCP11L1, PCMTD1, ALDH1L2, RAD51C, FAN1, METTL2B, TMPPE, BSG, STAT5B, ANGPT1, APBA3, ROCK2, ZNF484, CALM1, DPH2, RBMS1, DDR2, RBM39, UBE2L6, EEPD1, RUVBL1, MMP24, OAS3, RALA, NR4A3, PHTF2, NUAK1, PPP1R16A, C11orf65, RASSF1, SLC6A12, BOD1L1, HSP90AB1, RPL35A, FIBIN, PYROXD1, TNNT1, MTAP, NDUFAB1, RNASEH2C, REEP2, NCOR2, ARHGEF28, POLG, EIF3C, MRTFA, SLC26A6, UTP4, UBE2S, STIP1, UBE3C, ARL17A, BCAR1, ZNF616, GMPR2, IFIH1, MOV10L1, OGG1, DENND4B, YWHAZ, TNFSF10, SUCLG1, MED13L, DDIT3, COL7A1, ATXN7, CDC6, BAIAP2, METTL25B, TEX264, ASXL1, HEG1, PWP2, DBNDD2, FANCI, TPT1, PDLIM7, EPS8L2, BRD10, HSD17B1, AKR1B1, CYB561, CLCN2, EIF4E, SMPD4, SLC39A8, RANBP3L, GULP1, ITGA5, SMOX, CTSA, BRD3OS, CIZ1, ISYNA1, IGSF10, GATA6, TMTC2, FTO, SRRT, ALMS1, DNAJC25, MARCOL, FUS, TCOF1, ZNF800, SNRPA, SEPTIN7, HAUS8, BCL2L11, SNX24, CTPS1, RMND5B, LPP, LBHD1, SHANK2, POLH, POLR3H, ACADM, DFFB, UROD, EML4, GON4L, CLIP1, ANKRD40, PHPT1, MANF, CD44, ANXA2, MTOR, TFDP2, ZMYND11, SPR, STX5, LIMCH1, ADAR, ZFC3H1, TMEM9, USH1C, ADGRG1, SCLT1, RBM20, PCMT1, TYK2, BAG6, PIGO, RPL3, TLK2, TBCE, KIAA0040, MELK, ZNF675, DNAJC16, PBRM1, MYL9, CUX1, ADRA2C, MRPS22, BMPR1B, CCDC47, NBDY, USP9X, PPP1R3F, ARMC9, CDH4, DCUN1D1, ZC3HAV1, TFAP2A, IFIT2, LRRC37A2, ZCCHC9, PHF8, IKZF5, PTGES2, ACSF3, HRH1, RFX3, STAT3, ERVK3-1, IQSEC1, CSDE1, EIF3L, PITPNM1, PTGES3L, ULBP1, RAB3GAP1, CBR1, TCF12, SPCS3, PAN2, SELENOT, CTNNA1, ZNF451, OGA, PTGS1, USP49, SPG11, RASGEF1B, SLC43A3, SERPINB8, COPZ1, TJP3, GSTM2, ZBTB40, TRIM35, KLHL15, NBPF9, DIPK1B, UPP1, XAF1, ZEB2, GORASP2, EIF2B5, TAGLN2, DENR, CNTLN, SLC39A1, ACOT7, TSHZ2, NIPBL, LRRC14, TGFBI, SKIC8, NDRG2, LDAF1, IDUA, PDCD6IP, CIT, GNE, MAP2K6, ARFIP2, SLK, C10orf88, NOC4L, NUP98, HERC5, SLC4A7, FAM13A, PRRT1, PSMA6, TXNRD1, CAPZB, NXPE3, EVA1A, PRR5, TBC1D7, ZNF641, CENPC, IRS1, ZSCAN32, SEC24A, TNK2, PDE10A, GADD45B, GRB7, ZNG1E, FSD1L, SIX5, ACACB, YIPF3, SLC2A5, TFIP11, SLC29A1, PHRF1, TKT, CSTPP1, TACC2, BOP1, ATAD3B, NFYC, TRIM11, AP3S1, CDKN3, DNAJB4, ITGB6, COQ6, ZMYM1, TBC1D3E, CD83, DOK7, H4C16, DMBX1, ABCF2, HTATSF1, TAF9, MRPL19, PNPLA8, LENG8, MYO7B, PSMA2, SLC26A11, LIMS4, MBD2, NEURL1, TSPAN8, ST3GAL4, SYMPK, SF1, MTCL1, GRPEL2, DHRS13, MOK, SELENBP1, WNT6, SERPINH1, ZEB1, TSN, PCDH15, POLR2A, ANXA7, OSBPL9, DDR1, PPIP5K2, CLCN7, MACF1, SPINK13, CEP72, CNST, LAMA4, RUSC1, MAPK4, TARS3, KLHDC4, AUP1, TNRC6B, TCEA1, CRYAB, ROR1, MATN2, MYC, NBPF8, EPOR, BLOC1S6, HAUS1, RBM6, GOT1, POFUT2, ZNF333, HHAT, HNRNPC, PALLD, PPWD1, TOPORS, NABP2, CEBPG, ABCB8, TUBB6, PPCDC, POLD1, GRHPR, ELP3, MIEF2, NIBAN1, RPS9, ABHD4, RACK1, TMCC1, TENT5A, FOLH1, KIAA0586, PKDCC, FRMD5, RASA4B, ZBTB33, ZNF426, NTMT1, METTL1, MND1, TNS3, SCNM1, LARP6, TDRKH, IREB2, GEM, FGFR2, CPNE1, UBAC2, FIRRM, BEND6, ADAM11, MCOLN3, IMPA2, COL5A1, PEPD, ZFAND1, GGA3, ARHGEF2, PDK3, EPHB2, ABHD3, ZNF776, MYLK, LCA5, SIL1, ARMC6, FAM3A, OLR1, DUSP1, INPP5J, MYCBP2, PLCB4, TNPO3, ADA, GNPDA1, PSME3, DOP1A, MFSD11, FAM162A, LMAN2L, CDC123, PLSCR4, GNS, PPM1H, ARPC4, METTL4, ITGA11, COQ9, MMP2, MPRIP, WDR35, MMD, MEGF6, KIF26A, RCE1, ADAM17, GNAI1, SH2B1, USP54, ARF1, CTNNB1, INTS6, MX2, SETD3, IFT80, NOP56, SMYD2, MIGA2, ATOSB, DDX47, CAPN15, FGF21, TRIT1, FAM3C, GPT2, PRR13, SYNE2, CHMP1A, CALU, RNF146, NSFL1C, SAMD4B, WNK2, HAUS5, TUBE1, WWC2, FXR2, XBP1, LAS1L, ITGB4, DCXR, AGK, SELENOK, MYLK3, FKBP1A, RTL1, PPHLN1, SERPINE1, PEX1, MYO1C, PMS1, SETD2, MINK1, MDH1, PSAT1, LOXL2, PHKA1, FAM185A, CDK2, C14orf93, CSAD, HERC1, TLE2, VPS50, MYO5A, WDR25, LYPLA1, PSMD11, ZNF235, SLC35A2, PKM, OGFRL1, MAP7, PTPRR, TCIM, PRIMPOL, TES, NFAT5, ACTR3, CEP250, N4BP2L2, TRIM41, ACLY, ASNS, ITGA1, NBPF26, SREBF1, MLH1, ZNF655, BARD1, QTRT2, GAR1, HDAC6, NPEPPS, PRPS1, FMNL3, ANKFY1, EIF3D, ACTL8, FXYD5, KLHL4, IDH1, DENND3, EHF, ATP11C, PCNX1, TEN1, DHX9, ZBTB48, UBA2, KCNAB2, UBL7, EP400, ELOA, CEP350, BCL2L13, RNMT, RAB6A, LANCL1, ATXN2L, SRI, LRRC49, RALY, GCN1, CDH5, DUS2, G3BP2, SPECC1, DCP1B, LRRK1, POM121C, SYNJ2, IL11, CSF1R, USP11, YIPF5, TCF7L2, ESR1, CNOT12, FKTN, RPL17, TMEM39A, SHMT2, R3HDM1, MYO9A, ZNF322, DUSP4, SLC1A5, LARP1B, FLRT2, NPY4R2, WDR45, MET, SH3BP4, OPTN, TRA2A, NAPEPLD, MRM3, VPS28, CDH24, ALDH7A1, ID3, KAT6B, SPEG, MCM4, EBP, DNMT1, DPAGT1, SEPTIN11, IRF7, TOX4, TSFM, ATXN7L1, SGO2, FOXP1, ATP6AP1, ALKBH7, YTHDF3, ST3GAL1, ETFA, TRAPPC14, RNF217, SECISBP2L, NAB1, NCAPG2, CAPN1, HNRNPM, PCM1, PLOD2, ANAPC1, DAP3, FOXM1, DOCK4, CNOT2, TBC1D32, ANXA8, ALPP, MED24, DIPK1A, DMXL1, RBM8A, DNAJC6, WDSUB1, BRPF3, DMXL2, EIF3H, RFX1, NTHL1, CAV2, ISG15, SOCS4, SRGAP3, SLC35E2B, DDX3X, RNF4, CRYZL1, NUP88, CDC50A, YBX3, GUCD1, ACTC1, CENPF, TBC1D22A, DST, CALM3, LRP8, BMF, ZNF600, PRSS56, PLLP, CSNK1G1, AAK1, PLXNB2, IL20RB, DBNDD1, GTF2IRD2, DIAPH3, CEP85, COG4, FADS3, RBPJ, BDNF, NCF2, CCDC91, BRI3, GTPBP8, FANCD2, OSBPL8, EIF4G3, PPP4C, EDC4, CHAC1, SLC16A1, NFIA, LMBR1, THOC3, LRRK2, C4A, GPR143, DCAF8, ABLIM1, ARID5B, CDKN2B, CALD1, AGO2, GCFC2, DDX5, RSRP1, PHLDB1, RIPK1, ZNF213, RNPC3, ATXN2, MLLT1, PPP2R1B, TAOK1, BRD8, QSER1, PLCG2, SREBF2, SNRK, KNSTRN, MIA2, ATM, RNF8, DNAH11, OPRL1, MDH2, GRAMD2B, BTBD7, SRRM2, SCARA5, ANKRD52, UBXN2B, GTF2I, SPACA9, PDE8A, TASOR, POU2F1, JAG1, DDX49, PTPN12, RNPEP, LIG1, WASHC2A, VAPB, CYTH3, ZNF830, CMBL, ISY1-RAB43, BIVM-ERCC5, C3orf80, AP1M2, ERLIN2, SEMA3B, ZNF148, THOC5, HSPA8, IFI27, KIF16B, DHRS4, SLC18B1, NAA20, GATA2, SHOX2, RNF150, IDH3G, IFI44, GCDH, FAM76B, CRLF3, VDR, LDLR, ADGRG2, HNRNPUL1, INTS14, CSNK2B, SGF29, AARS1, INSYN1, RPL14, PRRC2B, GNAZ, TRIP12, ELOVL1, PIGG, TUBD1, CDH2, WRNIP1, ZNF385A, SH2D3A, PRR7, FOXQ1, RPS6KB1, DXO, ERAP1, RABEPK, RPS29, PPCS, TJAP1, NCAPD3, VARS1, TAOK2, RAB18, CYRIB, MPDZ, AHRR, SH3GLB1, COG5, ZNF780B, AP2M1, NCOA1, NUDT4, ACADL, PADI3, PRXL2B, CREBBP, SDCBP, FLYWCH2, ZNF107, ELL, COQ10A, TJP2, RARA, CDC42EP1, NFE2L1, FBLN1, CASP8, CREB1, SRRM1, ABL2, ACBD6, SLC29A2, CHMP7, VPS33B, HACL2, TGFBR1, AKT2, ATP5F1A, TM7SF3, BZW1, GLYR1, ARID3A, EIF4G1, FAM220A, SUCLA2, NYAP2, NQO1, ALPK2, CHTOP, RPL15, CEPT1, TRAP1, MAP7D1, HAPLN3, SLC16A3, SFI1, PALS1, DCLK2, MIER3, ATF4, CCZ1B, DYNC1I1, IFT52, GRTP1, PLA2G4C, NUBP2, ENKD1, PSMA4, FBXL15, IKBKB, RHBDD1, MID1, E2F1, VCL, CUL5, LYPLAL1, SRSF2, SPATA20, VPS29, NUTF2, WFDC1, EZH1, HPS4, LMBRD1, ADAMTS6, TMEFF1, CTDP1, ATP6V1D, HERPUD1, VPS13A, C5orf24, KLHDC7B, PTPRA, NBPF14, TMEM259, SDHAF3, SAMHD1, NR1D2, SCN1A, CGA, IFI44L, ZSCAN26, GGT5, SPRY1, SSBP4, TARS1, EML2, SRCAP, TFCP2, PSMA1, MXRA7, PPP6R2, CBFB, SPIN1, ARHGEF17, CCN1, LACC1, HERC6, STT3A, KCTD11, BCL9L, ATP6V0A4, FGFR3, SNX17, NIP7, FGF11, TRPT1, TM9SF3, TGIF1, SLF1, SOX4, NSMCE1, SMUG1, GIPR, COX5B, GABARAPL1, PDGFRB, ETS1, ATG12, VWA5A, ERMP1, ADAMTS16, EML1, CDK5RAP1, PSMD12, MICOS10, HSP90B1, TNFRSF12A, BIRC2, TSEN15, TCFL5, RTEL1, WDR26, MECP2, GABPB1, SPOP, CHN1, DGCR6, SSR4, C4BPA, ITPRID2, ADRM1, EXTL3, FLII, CHD3, FAM107B, DHX57, EZH2, ZNF33A, KIF5B, SLC19A2, CEP192, TRPM7, CARS1, SC5D, NDE1, CSRNP1
Column: aging-12-103826-s003..xlsx-Sheet1-Unnamed_6
Caption: up- and 124 downregulated lncRNAs (Supplementary Table 1), 2037 up- and 1749 downregulated mRNAs (**Supplementary Table 2**)

Paper: PMC7732333
